Paper: PMC11649107
Source: Rummagene, which extracts columns of genes from supplementary tables. Genes are given as human symbols even where the study used another organism, and not in the table's order.

Column: pone.0315758.s002.pdf-2-S29
Genes (7): RPS21, RPS23, RPS24, RPS25, RPS26, RPS27, RPS28

Column: pone.0315758.s002.pdf-3-S19
Genes (5): RPS13, RPS15, RPS16, RPS17, RPS18

Column: pone.0315758.s002.pdf-10-Unnamed_0
Genes (11): RPS18, RPS19, RPS20, RPS21, RPS23, RPS24, RPS25, RPS26, RPS27, RPS28, RPS29
